Paper: PMC1181805
Gene lists read by software from the paper's tables and supplementary files (Rummagene). Names were converted to human gene symbols, whatever the organism studied; row order is not kept.

Column: 1471-2105-6-145.nxml--name
Caption: polymorphic, but not as one of the top ten most polymorphic untranslated repeats (Table **2**)  Unstable untranslated repeats organized by descending standard deviation Sample output from SatellogSPATA2LYZNAV1GLSDAZAP1
Genes (5): DAZAP1, GLS, LYZ, NAV1, SPATA2
